Paper: PMC11378415 (part 1 of 3)
Source: Rummagene, which extracts columns of genes from supplementary tables. Genes are given as human symbols even where the study used another organism, and not in the table's order.

Column: 12943_2024_2100_MOESM3_ESM.xlsx-Gland_EpiHealth_BtoA_ExpUp-SYT14
Genes (49): TENM3, SCN11A, FABP12, GPR15LG, TMPRSS11D, CDHR1, SERPINB12, SCG2, SCN10A, NPR3, VSNL1, RAP2B, ADH7, HECW1, ASIC2, TENM4, DSG4, P2RY1, DSC1, SERPINB13, NLRP1, DSC3, SERPINB4, DSC2, PITX2, TIAM1, ABCA13, GNRHR, FREM2, ADAT2, PTN, TMEM132D, XYLT1, BMP7, DSG3, DSG1, SERPINB5, LRATD1, KCNK10, CMKLR2, NOBOX, SCN5A, AADAC, ADAM23, CD300E, SHISA9, HOPX, AADACL2, SERPINB3

Column: 12943_2024_2100_MOESM3_ESM.xlsx-Gland_EpiHealth_AtoB_ExpDown-KANK4
Genes (217): PDE7A, SIDT1, GPRC5D, TBC1D30, SDC2, PLIN2, CXCL12, ZKSCAN8, ERO1B, OSBPL1A, SYCP3, DZIP1, SLC22A3, GIMAP2, RHOBTB3, JADE1, PRH1, JKAMP, KIAA0040, SMIM20, NUPR2, CHST6, COL15A1, PRH2, LACRT, VOPP1, SMR3A, FSTL1, MSRB3, GNS, GIMAP7, SYCP2, ZNF239, TMEM123, DPYSL2, GNPTAB, MNAT1, SMR3B, DDR2, OPRPN, ERLEC1, DCUN1D4, MTMR2, PKDCC, CNMD, PRR4, ZNF14, NIPSNAP2, RRBP1, TCN1, FAM76B, PRB2, STC1, RDH10, ZDHHC23, TIGD2, ODAM, FNDC3B, MTARC1, GALNT10, FAM110B, F5, GABRP, DNAJC1, PIWIL4, DNAJC3, JCHAIN, SEC62, NPIPB15, KCNMB1, UBXN2B, EDN3, PYGB, FCRL5, DRAM1, RUNX2, SLC16A10, VIM, CYP39A1, ZBTB20, ABHD10, ARHGAP29, LRRC31, MBNL2, SLC25A27, PXDN, TMEM39A, GYG1, PRKAR2B, LIMCH1, MUCL1, CP, FAM13A, BTN2A2, RASSF3, PCP4, LYZ, EDNRA, RARRES1, FAM171A1, SEL1L3, RNASET2, SPTBN1, EEIG2, BHLHA15, LMAN1, MATN2, CFAP36, TBC1D1, BIRC3, AQP1, CFAP91, NCEH1, SEC11C, FOXP1, HEY1, HLTF, CHPT1, B3GALT5, IRS2, RCAN2, GIMAP4, RAVER2, GRSF1, CCDC15, SLIT3, ATG4C, SLC34A2, ARL1, CCDC71L, DUSP6, GUCY1B1, CXCL1, GLRX, SLC44A3, LMCD1, BBS12, MARVELD3, ANG, SSR3, NKAPL, PDK4, UMAD1, CRIM1, PLEKHF1, CLGN, ARL6IP5, STEAP3, MS4A7, RNASE1, INMT, UBE2J1, FARP1, PIP, TP53INP1, GPR160, GPT2, PCDHB4, STT3A, ADAM28, SDCBP, MYBPC1, CHST2, LTBP1, ZNF32, MGP, CPQ, ENPP4, COBL, FUT4, ENPP5, NUBPL, ADARB2, ZNF692, CCL28, PGCKA1, TMEM178A, SIX1, SPATA18, FOXI1, ANXA5, ACSS1, ENTPD6, TCIM, KLF9, RASGRP3, MLLT3, SFRP1, STK17B, FYRD1, TMEM230, ZNF704, INSYN2B, MS4A4A, PCMTD1, ARSJ, TGFBR3, WWC1, CTHRC1, GRB10, COG5, SIX4, PDGFRL, ERP27, CCDC149, TSPYL5, RNASE6, LIFR, ADHFE1, WIF1, GLCCI1, SGCB, CFAP44, GLYATL2, DPY19L3, RPS6KA2, SPATS2L

Column: 12943_2024_2100_MOESM3_ESM.xlsx-Gland_AdCC_BtoA_ExpUp-MYT1L
Genes (18): CDH4, MAMDC2, MYC, SCG2, SERPINE2, MRC2, BMP7, VIT, SLC27A6, SDK2, ZNF286A, POSTN, ENTREP1, PTPRT, ZFP42, ST8SIA6, SOX11, XYLT1

Column: 12943_2024_2100_MOESM3_ESM.xlsx-Gland_AdCC_AtoB_ExpDown-AIM2
Genes (163): PIP, ELL2, TRABD2A, SLC7A2, TRIM6, ENPP4, SLC39A8, AMTN, TMEM178A, PANX3, GALNT15, TMEM140, EPRS1, SNX20, ADAM9, SPTSSA, ARL1, ACKR1, MLLT3, NIBAN1, CYLD, C1QTNF7, PPBP, MS4A7, GLRX, PECR, EGLN3, SGMS2, FAM241A, CXCL8, TNFRSF11A, HGD, TBC1D30, SHLD1, CADM3, SEC62, UBE2J1, MAP7, LPAR1, BST1, PIP4K2A, ZNF704, LY96, AMACR, GPNMB, PGCKA1, IL7R, EDEM3, CHPT1, PARM1, HM13, BIRC3, DNAJC3, GALNT12, ANKRD33B, COL14A1, SKAP2, COCH, JADE1, CCDC149, CHCHD7, JCHAIN, IL33, PDK4, BTC, GALNT7, GPR160, GPT2, NOD2, SPATA9, UMAD1, RCAN2, GPR22, TSPAN5, DNAJC1, RRAGD, SOD3, MFSD6, GRSF1, RRBP1, SEC11C, HPSE, CFAP91, LYZ, CMTM8, CD274, SPARCL1, DUSP23, VOPP1, RFESD, CLCN3, IKZF1, REEP5, C1QTNF2, CYP39A1, SLC35F5, RNF150, MS4A1, GSTK1, GLDC, PAG1, SYCP3, KDR, SLC16A10, CD200R1, SMR3B, OPRPN, DDO, CLGN, PLIN2, ATP8B1, SMR3A, COL28A1, SLC10A4, NCEH1, PLAG1, SLC22A3, C1orf115, SEL1L3, RAB30, C1QTNF3, SIDT1, LRRC31, ERICH2, FAM13A, TCN1, CCDC80, PIK3CG, MS4A2, TMEM192, GRAMD1C, CPE, LIFR, DRAM1, GPRIN3, TCIM, ZNF860, PRDM1, CCNYL1, SP140L, GPD1L, NOAZFP, H2AJ, GPRC5D, ACAT1, OSBPL10, RHOBTB3, SDCBP, TRPV6, CLIC5, TEC, DNAJC12, CTHRC1, ZCCHC2, ME3, MS4A14, ODAM, NKD1, CCL28, DEPTOR, ADHFE1, PKDCC, PLAC8

Column: 12943_2024_2100_MOESM3_ESM.xlsx-EpiHealth_OSCC_BtoA_ExpUp-PXDN
Genes (27): WSB1, ADAM12, SLC22A1, RBBP8, SIX4, ETS1, H4C8, FSTL1, FEZ1, STEAP3, HMGA2, MS4A7, EN1, STC1, TRIM5, GINS1, PRNP, BTN3A2, MYO1B, CALB2, H2AC11, DACT1, MUCL1, CDKN2A, MKI67, MS4A6A, PYGB

Column: 12943_2024_2100_MOESM3_ESM.xlsx-EpiHealth_OSCC_AtoB_ExpDown-SPATA6
Genes (26): EMCN, SCN10A, SLC13A4, HTR4, SASH1, PDZD2, SCN11A, PTN, XYLT1, NTRK3, UGT3A1, PHLPP1, PLAAT1, PITX2, SHISA9, DAPL1, FGF5, PRLR, FAM180A, RALGPS2, ROR1, MYRIP, ITGA9, C4orf17, POU4F3, EPB41L4A

Column: 12943_2024_2100_MOESM3_ESM.xlsx-Compartment_Exp_Correlated-SDC3
Genes (251): PDZD8, IVL, COBL, CASP4, S100A11, HEPHL1, AQP3, S100A14, UPP1, SERPINE2, SLC10A6, SDC1, S100A8, HPGD, PPP1R3C, ELK3, LRP6, SDC2, KLK13, AQP1, RGSL1, SERPINB8, SPRR1A, SNX24, STK39, MNAT1, S100A16, TEX101, PBX1, CYP2S1, S100A10, FLG, GADD45A, B3GNT8, SPINK5, PLCL1, PPARGC1A, SPRR4, IRF6, CPEB3, TMPRSS11A, FAM25A, CALM1, CCNYL1, AARD, CNFN, EN1, TP63, CDC42BPA, DUSP6, SIAH2, PIM1, SLC16A9, IL36G, SULF2, VTCN1, CD55, SPRR2D, SULT2B1, BCL3, APCDD1L, ALDH1L2, PRAME, DNAJC1, PXDN, SOBP, ID4, ETHE1, DSG1, NCCRP1, MYCBP2, MAST4, FABP5, SERPINB4, ANKRD22, SOX21, FARP1, RRAGD, PTPN13, SLC7A11, S100A9, PPP1R13L, CYP2F1, TNFRSF11A, NDFIP2, MTSS1, FAM171A1, HSPB1, TMPRSS11F, CTTNBP2, IGFL1, APBA2, CRCT1, VSNL1, IL36RN, BTBD8, TMX4, ZNF667, FOSB, SP100, KLK7, MPPED2, LCE3D, FLG2, SFTPD, DTWD1, COL4A2, SPRR2A, DIP2C, PARM1, RPTN, SLC12A2, BEND7, SCEL, SPRR1B, DUOX1, CD109, GSDMC, CAST, ELL2, EPB41L4A, SPRR2G, TPM1, OSBPL1A, ALKAL2, CRNN, NCOA3, PDCD4, UNC5B, BMPR1B, CTBP2, EID1, ACSS2, DPYSL2, LYPD3, SPRR2E, PPP2R5A, DSG4, SAMD5, TGFBR3, P2RY1, CXCL17, IGFBP3, PLCB4, SPINK7, PITX2, GABRP, SLC2A11, DSG3, CEACAM6, ID1, KLK8, PDE9A, VCAN, CMKLR2, PIGN, S100A3, KANK4, SLPI, MGST2, SERPINB13, FZD7, NIBAN1, C1orf116, SPRR2F, SERPINB3, RHCG, TCF7L1, RARRES1, HRNR, NMU, PGLYRP3, PALMD, KPRP, RAC2, TXNDC17, DSC3, IGFBP7, PRH1, MAL2, NAAA, TMPRSS11B, RNF141, TLN2, CLDN17, CEACAM7, SHC4, CEACAM5, MPDZ, ZNF471, ETV6, KLK10, RHBDL2, SPCS3, PTPRT, SERPINB5, COL4A1, RAVER2, IRX5, CLDN1, NHLH2, ADAM23, SPRR2B, KLF4, TRPS1, PAM, EXPH5, PEG10, B3GNT6, HOPX, PHLDB3, ANXA1, PGCKA1, IL15, MPP7, ARHGEF2, SDCBP2, MOK, RBM38, LRIG1, TMPRSS11D, S100A12, BICC1, MGAT4A, CMPK1, LIMCH1, NID1, ABHD17C, ANKRD36C, SEPTIN4, STC1, DOCK7, NEBL, EVA1A, IL4R, ADGRF4, ARAP2, VIM, PLXNA2, LMO4, DAPP1, DSC2, SASH1, BLVRB, NFIB, PMEPA1, C1RL, PLN, BIRC3, SERPINB2, SPRR3

Column: 12943_2024_2100_MOESM4_ESM.xlsx-Gland_AdCC_closeness-SPSB1
Genes (634): DBF4B, ZNF300, NKX3-2, HEY2, TCF19, CCDC177, PAK6, BIRC5, AAK1, ADAM11, CCHCR1, CACNB3, REC8, PLAT, SPN, MTA2, RAD54L, MSH5, JAG1, ARHGEF39, KIF24, EFS, COL2A1, LIF, BOC, E2F8, COL5A2, MCM10, POU5F1, NETO2, ABCG1, CDKL3, TRAP1, SERPINE1, HNRNPA0, ZP3, CCDC86, UBALD1, LRP4, LAMP5, RGS12, RPS18, MRC2, CKS1B, PCLAF, ZNF428, UCP3, TUBG1, AUNIP, EXTL1, PKP1, CENPM, ALYREF, NEK2, SYCE3, CDK4, ZNF730, TTC39A, MAT2A, HOXC9, HOXC6, CDC42EP3, CRABP2, C5orf34, LRRC14B, SEMA4C, SET, SMO, SOX4, PDZK1, KRT6A, UBFD1, RAB12, RNF215, EPHA8, HOXC13, PLCL1, CACNB1, KRT81, SLC6A9, IGDCC3, CCNB2, EGR1, CHD7, XXYLT1, TGIF1, VASH2, MAEA, SNRPF, CLPSL1, CDC25C, EME1, GABBR1, CDC6, RBFOX3, CCDC184, CFAP157, VARS1, IQGAP3, PKMYT1, ETV4, PHLDA2, MEX3A, ASB16, P4HA3, PPRC1, H4C11, CHST3, CCDC28B, HOXC8, KIF1A, CCT3, PSRC1, SPC25, TIGD1, COA7, TSTD2, KANSL2, SPC24, BRIX1, CCN4, PLN, FSTL4, HYLS1, DPH2, KCNIP3, PUS7, DLX3, PDZD2, SNRPD1, USP49, PDE6B, PRRX2, CYP4F2, MICALL1, EVPL, FADS2, KIF23, FKBP6, AGO2, THOC6, FAM241B, TERT, MAMDC2, CTIF, AFAP1, WDFY2, CAD, SPNS1, TM4SF18, NFATC1, ATXN2L, KCNS2, TOP2A, ITGA6, PASK, ECEL1, NFAT5, PRSS3, PRPF40B, WDHD1, POLR1A, RAB34, UBE2C, TP63, MOK, PIF1, ACTL6A, PAQR7, PIAS3, ASPNAT, SRF, BUB1B, NKIRAS2, SERPINH1, EGR2, PAX1, TK1, TTF2, MSI1, CTNND2, KIRREL1, PCSK9, MAPKBP1, KIF22, ADARB1, SHCBP1, KIF18B, HOGA1, WDR86, ACTG2, SDC2, XRCC1, NEFH, KRT5, USH1G, CDK19, IL23A, APOBEC3B, COMP, SMTNL2, TSPYL4, GNB4, RASL10A, H4C3, ABHD12B, TFRC, COL10A1, ALPL, PRKDC, ATP2A1, SMTN, SACK1B, GJC1, KNL1, NCAPH, OBP2B, MMP9, PAQR6, PILRB, H1-1, CDH1, RAD51, DLGAP5, SDK2, CPAMD8, UNC5B, NASP, REEP2, E2F1, DLX6, GPC2, SCARB1, MATN2, ADAMTS13, HSPA4, CSPG4, RFC4, DNMT3A, NINJ2, SGO2, CLIP2, TIMELESS, ARK2C, HMG20A, CEP85, ZNF133, HMGXB3, TRIP13, TP53I11, CDCA7, RARG, MAP3K20, MDK, SPATA31H1, WBP2NL, HRCT1, GINS4, CERS1, IGSF3, DGAT2, ZBTB35, ZWILCH, PLEKHG4, MEST, DTX3, TBX6, FAM216A, LIMK2, ALDH8A1, ENTREP1, OR5P2, SRC, HOXC10, DRC11, ZFHX2, FRMD4A, KRT79, FGFR1, MGRN1, C2orf66, EFCAB10, ZFP90, EPHB4, NAB2, HNRNPA1, NRM, KAT2A, KALRN, FAM171A2, POLH, FOXJ1, FBXL19, ST3GAL4, ONECUT2, F2RL3, SLC4A1, COL3A1, PACC1, PGBD1, ORC6, CDKN3, NPM3, TEDC2, IKBKB, CAPN3, RBP1, SLX4IP, WNT6, ZFP57, NRP2, PTK7, PINLYP, HJURP, ZSCAN21, MAB21L4, PIK3R3, TRIP6, PABPC1L, MYB, CELSR2, APBB2, IL17B, PAQR5, ZNF184, ROPN1B, CEP72, NIP7, ESPL1, TLX1, TNS4, CCDC88C, TRPS1, SKA1, PCDHB14, STK36, SMARCA4, COL27A1, KRT4, ANP32E, MACROH2A2, APCDD1, TRIM74, CHEK1, ATP1B3, NCKAP5L, IPO4, H1-3, FAM161A, BCL2L11, EPHA4, DLX5, CRTAC1, IGSF9, FZD9, SLC20A1, NUP93, TMT1B, BEND3, BRD3, OR1J1, PPP4C, KIF12, PLEKHG4B, GNG2, ITGB6, JPT1, SRPK2, RAD52, COL17A1, PRR3, E2F2, CDH3, FBLIM1, ZNF3, CKAP2, PTX3, TMEM237, ZNF98, NUTF2, LRRC15, ADRA2C, PNMA2, GLP1R, GNAL, CCDC9B, CEP250, TBC1D1, NCS1, CCDC146, MMP14, KIF20A, AJUBA, PRLR, LDLRAD4, NDC1, WEE1, TNFRSF12A, MED12L, DYNC1I1, RAPGEF4, DNMT3B, EFHD1, H1-5, KIF2C, CYP2D6, FKBP7, TSNAXIP1, FEN1, POTEC, MT1E, RFLNA, RCAN1, CCNE2, KIF3C, PSMC3IP, TRIM45, SLC9A5, CDCA2, BUB1, FGD6, CFAP251, TUBA1A, VANGL2, ZNF618, ZBTB8A, GASK1A, M1AP, RAP2A, TGFA, LYLDT1, GLIPR2, MYBL1, TM4SF1, SH3BP2, MED27, GRHL3, PABPN1, FN1, PDCD11, SMAGP, MARCKSL1, CDK1, CDKN1A, PRR19, TUBB, SNX22, CRIP3, CUL7, PCNX1, GPR161, LRRC10B, E2F3, LETM1, BYSL, TMEM158, RND2, EPHB3, GRP, MISO1, STAT3, ETV3L, PITPNM2, CHERP, CAV1, EGFL8, CENPA, IGFBP2, MACROH2A1, CCNF, ANKRD36, PTMA, SBK1, ARMC9, RAPH1, PTGES, CD276, HOXC11, HS3ST1, FAM227A, CDK2, PPP1R1A, TUBA1B, NFATC4, MICAL1, TAS2R5, WDR12, TMEM108, ZNF202, PNMA1, VAX2, NEUROD2, TENT4A, ORC1, FAAP100, ITGA10, IGDCC4, LHX6, TGIF2, SEMA4F, TMEM201, EHMT2, DRC2, OR1L8, DOK7, MAP4K4, ZNF318, ZNF311, H1-0, ZNF208, TGFB1I1, CCDC14, CD160, TMSB10, RAPSN, TTLL4, SLC4A3, ZNF736, DNAJC14, ITGB4, POP1, FGFBP2, SPPL3, TAMALIN, MTCL2, ACTG1, HROB, BCL7A, COLGALT1, TROAP, YJEFN3, SRRT, UCN, SOAT2, TACC3, RUVBL1, SEMA5B, MELK, TAF6, TRAF3IP2, RAD54B, RNF212, SPDYE3, ACRV1, CHTF18, ARMH4, CCT2, MTHFD2, MT2A, DTL, PCDHGC3, CKAP2L, DLX4, LY6G5B, PARD6B, MOG, TPRG1, RACGAP1, KRABD1, PTGS1, ADAMTS4, CCT5, GTF3C5, FZD1, MCM7, PAK5, MAPK12, NNAT, ZNF205, RUNX1, IL1R2, FZD7, COL1A1, C6orf15, UBAP1L, TTLL1, RHOV, PLOD3, EMID1, DTYMK, SCNN1G, TET3, PAFAH1B3, WASF1, PLAAT5, NUDT17, HOMER3, DLX1, KRT77, SNORC, NCAPG, MBOAT1, DCHS1, PTGES3L, FAM178B, POMK, ZBTB5, NGEF, CDK6, NPW, GPX7, KRT6B, MCM4, SPAG6, DLX2, DOC2A, PTGER4, PARD6G, C22orf23, ATAT1, FAM117B, NPTX2, STMN1, ABCC5, ACD, CASP2, NIPSNAP1, PSAT1, MCM2, LIPG, ATXN7L2, ZC3HAV1L, IFNLR1, SERPINE2, CHMP4A, B4GALNT4, ZIC2, RPRML, MYC, ENHO, IL2RA, FGFBP1, PGM2L1, HGFAC

Column: 12943_2024_2100_MOESM4_ESM.xlsx-Gland_AdCC_betwenness-B3GALT6
Genes (363): ZP3, NPM3, CNIH2, CTTNBP2NL, ANKRD36, MCM7, MTA2, PLAT, CEP250, TMEM131L, ABHD12B, PAQR6, NFAT5, DNAAF9, TRAF3IP2, SLC5A4, STC2, FAM178B, ATAT1, SOX7, CELSR2, EFR3B, LOXL2, WDR12, E2F2, PSMC3IP, ETV4, ITGB6, UCN, HMG20A, BOC, ALDH8A1, KIT, ORC1, SAC3D1, RAP2A, PRLR, TUBB, CHEK1, FAM161A, SMAD7, RPRML, CCN4, PLK2, TNS4, CDH3, LAMA1, PSTK, LZTS1, IKBKB, FBL, C22orf23, COL1A1, DYNC1I1, WDR86, CCNE2, SMAD6, TGIF1, STUM, RAD54B, BUB1B, GRHL3, MPDZ, CFAP251, STAT3, FBLN2, PRR22, CCDC177, FADS2, RTL6, PIAS3, ABCA13, KNL1, KCNN2, RAB12, KCNF1, TSTD2, RAPH1, ATP1B3, SRF, ZNF205, GPRIN1, COLQ, CENPA, MYB, CENPH, NOP16, BRIX1, FAM117B, TIGD1, ZNF775, SNRPA, SLC45A1, ERF, KIF14, WBP2NL, NKX1-2, PCLAF, PAFAH1B3, MCM2, PDCD11, PPRC1, DLX5, NUDT17, RAPSN, KIF3C, PRAME, TTLL4, COL4A1, MYC, TK1, CENPM, HOGA1, KIF18B, FAM171A2, SYT12, MMP14, WNT3A, COL10A1, MGAT5B, RPS19, ATAD5, MEX3A, AGO2, SPSB1, IQGAP3, HROB, EXOSC5, FLNB, TOP2A, NRM, MAT2A, MISO1, LCTL, ANXA8L1, LRRC14B, FZD7, LGR6, H2AC25, MFAP2, ACD, NIP7, FEN1, GABRP, PSRC1, CENPO, MYBL1, HS3ST1, CACNB1, USP22, WEE1, KIF1A, ZBED4, SRPK2, NEIL3, MIA, NASP, HMGXB3, LRFN4, ACTN4, TSNAXIP1, LMNB1, HDAC2, KAT2A, IFT38, TMEM108, WDFY2, SERPINB5, EME1, CDC42EP3, PRR19, STMN1, PIK3R3, DLX2, RGL3, MICAL1, IGFBP2, MFGE8, ART3, LRP4, H4C3, UBE2T, TFRC, CDK6, SULT4A1, CENPU, PUS7, RUVBL1, ENC1, CDC25B, AJUBA, COL4A2, MTHFD2, SLC9A5, PLK1, HMBS, SNX22, TAFA3, PTGES3L, ZNF300, EFNA3, SPATA31H1, SNRPF, EPB41L2, MARCKSL1, SIX3, CD180, ONECUT2, ZNF786, TSPOAP1, ZNF367, ZMYND10, SPPL3, BEND3, WASF1, FAAP100, CBX2, IFNLR1, PDLIM7, PTX3, PRR3, APOBEC3B, NUTF2, ZFHX2, CCDC88C, TOMM40, CCDC171, IL17B, MICALL1, PAX1, HYLS1, CCT3, DLX1, CDK19, S1PR5, CCDC9B, NOTCH3, ZNF653, REC8, FAM24B, POLH, NHSL1, RAD51, DPY19L2, E2F1, EFCAB10, ABCC5, MAPKBP1, ZNF627, KCNC3, KDM5B, CUL7, YPEL1, ST3GAL4, COL9A2, ANKRD13B, ZNF326, SLC4A1, CAMK1, NPM1, ATXN7L2, POMK, TMEM237, PGM2L1, PCDHB14, AUNIP, ZNF202, TMCC2, ELAVL2, GJC1, BCL7A, APLP2, DLX6, EFNA4, H2AZ1, SLC2A1, RRM2, PLCH1, CCND1, CDKN2A, IPO4, SPRED3, TMEM201, PABPN1, SCRG1, SCD5, DTX3, CEP85, RND2, FAM227A, DNMT3B, ENO1, TUBG1, DNMT3A, SERPINH1, CCNB2, APBB2, EDN2, TLX1, H1-0, ZNF69, TAF6, NKX2-5, MCUB, BCL2, PFKFB4, DUS3L, CAPN3, ITGA6, FBXO17, NAB2, SKA1, DBF4B, KCNIP3, FNDC1, MDK, NRP2, PLEKHG4, MAMDC2, COLGALT1, IL17RE, NEK2, RFLNA, PAQR7, SEMA4C, CRABP2, MEST, NFATC1, TRAP1, EFS, GPR87, CAV1, MSI1, SAP30, CDC20, NKIRAS2, EXTL1, ZNF3, CAD, ADAM11, CFAP157, ROPN1B, ZFP90, WNT2B, ARHGEF2, PAK6, RPL26L1, ANKRD50, MBOAT1, ALKAL2, TMEM40, DLGAP5, ILF3, C1QTNF12, KIF2C, SELENOV, ERRFI1, POLR1A, TTYH1, WNT2, PNLDC1, SMO, PPFIA4

Column: 12943_2024_2100_MOESM4_ESM.xlsx-EpiHealth_OSCC_closeness-C1QA
Genes (222): SACK1A, RAB29, FLRT3, UBE2T, ADORA3, KLHL6, PLEK2, SNX4, CCNB1, SHC1, CEMIP2, CCDC88B, IGFBP3, NKD2, SULF2, ATP1B3, SLC6A2, RUNX2, PLXND1, LRRC15, FKBP5, CTLA4, SPRR2G, RPL39L, PTX3, FADD, PSMB8, SELENOM, WDR53, MCOLN3, TOX, ALDH1A1, HTRA1, MAP3K20, PC, DPY19L4, ALG3, BRIX1, MMP2, TMEM44, RTP4, RAB12, CEP19, CARD16, DSG2, ELOVL5, B3GNT3, LAMP5, PLXNA1, PNPLA1, LPP, RUVBL1, CDK18, CASP1, SLC20A1, CKS1B, AFAP1L1, NCBP2, SERPINH1, IFIT2, NRP2, POFUT2, SNAI2, GCLC, COL12A1, BTG1, LAPTM4B, SELENOT, ETV5, DUSP6, LAMB3, CIAO2A, MZB1, INPP4B, KLHL24, LARP6, AEBP1, NICOL1, GPX2, KIF23, LEMD1, LAYN, ADAMTS14, SPINK6, CCNB2, IFIT1, TSPAN15, RAP2B, MRPL28, TRIP13, GBP5, CD248, CCDC14, KRT75, MED10, TMCC3, SLC3A2, LRP12, RAI14, TPBG, CDCA5, YEATS2, SLC12A7, GSTM3, NAV1, H1-10, TSC22D2, NPM3, SEMA3C, FTH1, CCDC127, MAGEF1, DES, STK17A, LUM, BCL6, BATF2, CDK1, C1QC, IFNGR1, TNS3, TWSG1, C6orf141, ZNRD2, IGFBP4, STX1A, FLRT2, PDGFRB, CES1, MBD4, MELTF, SLC39A7, RTN4IP1, POLR2K, CYP4F11, PLA2G7, CCM2, PCOLCE, IL1RAP, LRRC32, PI3, ADAMTS12, TNFAIP6, C1QB, GLI3, RHOC, FOXO1, HIF1A, FNDC3B, HAS2, CAMK2N2, SSR3, SLC16A1, ANTXR1, SLC11A1, CHPF, ANO1, FBXO32, PRKACB, TOX2, PTK7, PSMB9, AIF1, ABCC1, EPSTI1, HACD3, ABCA13, ARID5A, TFRC, PIGX, IGF2BP2, TGM2, PPIL4, ZFAND5, SPRR4, SLC29A1, TOP2A, RFC4, OSR2, PAPSS2, ZNF484, CLCF1, ABRACL, SFXN3, IL7R, HSPB2, LUZP1, DKK1, DSCC1, RAB6B, BFAR, RAB31, LPCAT1, BRMS1, MAP1B, PRR9, RNF121, FUT8, FKBP14, FABP4, SNAPC1, ATP13A3, ANP32E, ITGA6, IL27RA, DDIT4, SCRN1, MTSS1, RAD51AP1, MLLT11, TREM2, TNFAIP3, PLAU, IFIT3, ACTN1, DNAJB5, FZD7, PTHLH, YKT6, GRB10, TTK, OSTM1

Column: 12943_2024_2100_MOESM4_ESM.xlsx-EpiHealth_OSCC_betwenness-PSMB2
Genes (38): GUCY1B1, SPINK6, PARVA, ITGA11, NFIL3, MMP13, IFIT2, MMP3, MMP1, PAPSS2, MMP7, IGFBP4, IFIT3, ATIC, DUSP6, APOL6, SEMA3C, PTPRK, KRT19, MMP10, VMP1, FABP4, PRKACB, CLCF1, TRIB2, CRIM1, KLHL24, FN1, CCDC34, BNC1, LPAR3, CDH11, FBN1, SNX10, MT2A, TOP2A, RAB12, PKN1

Column: 12943_2024_2100_MOESM5_ESM.xlsx-WES_SNP-Hugo_Symbol
Genes (1774): ADGRF1, EIF2D, KIF22, THEM5, SEL1L, PDZRN3, WASHC1, SPAG5, MRGPRX3, EPHA4, ASMTL, RSL24D1, CCDC74B, QRICH2, ERGIC1, TG, GAS1, JUND, CAMK1D, RTEL1, MED26, RAB44, ZNF217, UMAD1, IMPA2, PRAMEF12, DGKK, PRAM1, SEMA3E, CALML6, PARP1, DHX38, CIDEC, ATRX, ANKRD46, CAPN2, ARHGEF4, GPAM, ZCCHC2, SPDYE2B, NBPF1, PRAMEF6, SYT4, DOCK2, SMARCC2, DHX37, ZNF804B, ANO1, ASPG, SMPD1, ANKLE1, HSPA12A, SEMA6B, INPPL1, OR2L3, TSPAN16, LCMT1, CLIC4, JAKMIP3, MIDN, ZNF888, KCTD19, RNF112, NBPF11, CXCR1, PATZ1, MAN2B1, SLC20A1, VWCE, TBX21, SLC9A8, CACNA1G, FRMD1, DHRS2, MPLKIP, MYL7, BRI3BP, NEGR1, DCTPP1, PCGF1, PKD1L2, WDFY4, FAM131C, RP1L1, PNMA6F, TEDC2, ETV7, SLC6A2, TMEM151B, PET100, USP17L18, DGKZ, ATG2A, NPIPB9, GLB1L2, TNRC6B, MCRS1, SLC2A1, MAST4, NOD1, RCC1, RELN, HIGD1C, TTC7A, TICRR, DLL3, HMCN2, ITGAX, EXOG, PLXDC1, TRAF7, PTH1R, ANKRD13B, R3HDM2, APOC1, HROB, PLAAT1, TRIM3, ADGRL3, TAF6, MROH7, OR52E1, SLC5A5, FARP2, NRAP, IL9R, DHRS4L2, SORD, EHD1, FLT1, REST, DIXDC1, SYNM, SPG7, GSTM5, ARHGAP35, EPS8L3, H1-7, PSG3, SLC14A1, IQSEC1, ADGRD2, ADAM29, KNOP1, WDR25, MMP25, SH2B3, TGM1, CASR, SOAT2, OGFOD3, RC3H1, EPAS1, GRK6, RBM41, OBP2B, ANKRD24, RASSF5, TRIM46, H1-4, CHD6, PIK3C2B, DACH1, COL4A2, DPYSL2, KCTD15, AMT, RASGRF1, SPDEF, EDNRB, GON4L, TAGLN2, FCHO1, RECQL4, MARK4, SYTL1, KCNH6, TUBG1, PEX5L, LY9, ACSM5, SLC4A3, EFCAB8, GLYR1, TRPV4, TRIO, AGAP2, RNF216, RALGAPA1, ZNF337, NTPCR, MAPKBP1, LEUTX, ARFGAP1, CTRB2, CYP11B2, ICA1, DSTYK, MCHR1, EPHA1, ROPN1B, RNF146, NEIL1, MUC3A, MT1HL1, AASDH, ARHGAP25, PILRB, ZNF853, STAG3, NOS1, MTCL1, MXRA7, ESPN, ITLN2, GZMH, BCOR, NPC2, SCAP, LRP3, STAB2, KRTAP5-10, UGT3A1, PLRG1, TOM1L2, POLDIP3, NBPF8, KIF1A, KRT78, FOXN4, SLC6A12, CTBP1, RAB8A, SRCAP, KCNT1, PPARD, ENTPD8, ADD3, PAX3, SRRM3, SYNJ2, CCDC74A, SS18L1, SLC38A7, ACO2, SYNE1, STOML2, MAN2B2, DCLK1, SLC5A7, LAMA3, FBXW5, KRT6C, MBOAT1, FASN, ACVR1, CTNND2, PPIL2, SDHAF1, FGD3, RFPL1, PODXL, SOCS5, DNHD1, KLF7, SLC24A2, IKBKE, RPGRIP1, NKX2-4, NLRX1, AKT1, PROZ, OBSCN, SNRNP48, EGR4, INPP5E, SLC1A3, P3H3, USP28, PTGDR2, TLR2, COL16A1, C4BPB, CSPG4, SOX1, SLC66A3, HNRNPDL, MATCAP2, GALNT9, PRRT4, CD6, LYSMD1, TMPRSS6, CPNE4, MON1B, WASHC2A, PLXNA3, CCKAR, PELP1, RASD1, TIE1, FBXW12, ZC3H12D, AADAC, TRIM24, GATA4, LRFN2, PDCD11, DIRAS2, ANGEL2, HRCT1, AHNAK2, ADGRE2, EIF4A2, FDFT1, CCAR2, GPAT4, OVCH2, TRAFD1, SLC7A5, RPTOR, UIMC1, DNER, NFIX, DNAH1, IFT172, LRIT1, RENBP, ANKDD1B, SLC26A9, GPR162, M1AP, FAM135B, DPP6, ZNF589, LIPG, LRRC45, PLCD4, GTPBP1, TMEM26, EHD4, NBPF3, CACNA1B, SFSWAP, KCNN1, CCDC40, KIF9, PDZD2, MSH6, RBSN, MRPS18A, ZNF492, TUBA3D, ITGB5, ACP4, MYRIP, MASP1, HSD3B7, CYP3A4, DCDC2C, TBX1, SSBP3, KLF1, HDAC9, PCDH19, CADM4, ANKS1A, FBLN5, JADE2, SNX31, DNAH17, ZNF155, CLEC4M, XCR1, ABHD12, AJM1, TIA1, AXIN2, WLS, MSL1, RUNX1T1, SHF, EPHA2, DPAGT1, TACC2, PRDM10, GRID1, CHAF1B, SYCE1, POMT1, ZSCAN5A, NOB1, DGCR8, SLAMF1, TRAPPC9, OTOF, BAHCC1, TAC4, KMT2D, TTC27, PKD1L1, ADAD2, EME1, HERC5, C2CD4A, MAP7D2, ABCC4, NDUFV2, CAPG, RO60, TRAF4, LIPT2, TMC2, TUBGCP3, MRPS21, COQ4, MYO5B, CTCF, MICAL2, MBD5, URI1, KMT2B, TSC22D4, ZYG11B, LEFTY2, VTI1B, SREBF1, NEB, LGALS13, IFNL2, RNF220, GRIP2, MOB1A, CLPX, KLF2, MMP15, SCUBE1, HDAC5, ACTN1, MOV10, MAP3K9, CRACR2A, CALU, DPYS, CCDC6, DDB1, SZT2, KIAA1671, PRSS38, PSG2, ZNF23, WRAP73, IGF1R, KRTAP9-8, IL16, PRMT1, CCDC136, NLRP5, SELENON, NADSYN1, TMEM218, CD14, SLC28A2, TRRAP, ABCD1, SLC68A1, GPR50, IQGAP2, CTSA, AK9, OGFOD1, WDR62, CC2D1A, SPDYE4, PATL2, ZSCAN20, PABPC1L, ABCA2, MACO1, POU6F2, F7, BRCA2, MEIOB, ADAMDEC1, USP3, S1PR1, ZDHHC11, RGS8, HSPA4L, CA6, CYB5R1, NSA2, NBPF14, LIG1, RDH16, DDX55, ZNF346, SPATS2L, CACNB1, NHSL3, MYO15A, TPRG1L, SMOX, EP400, SETD3, ZNF408, CRYZL1, PKHD1, HSPA2, TUBGCP6, RAC1, ATP1A2, BRPF1, CARD11, RNF225, TMEM230, PDPR, SARDH, GPRIN3, DIDO1, CAPN9, FGFR3, MAPKAP1, NOTCH1, SLC15A1, FMNL3, RBBP8NL, MSH3, CPSF1, DGKA, SLC25A11, DRC11, SLC9A6, MAPKAPK5, ARMC7, SARM1, CUL7, AFAP1, ITGAD, ALPL, MIDEAS, ATP2B3, SDK1, SCO2, ERCC6L, FARP1, GHITM, SLC6A20, NFRKB, FAM53C, LRRC8B, SLC25A43, CD101, BRD7, NCKAP5, ACP7, CSF2RA, COLGALT1, FLRT1, ILK, SLC3A1, RIOX2, CHD4, GRK3, SCAF4, THBS1, ARAP3, AP4M1, PROKR1, ATG9B, SLC2A7, ATP6V0A4, TRIM9, MRGPRG, MYO1B, SLC41A3, MAOB, USP17L10, PIGO, FRMD4A, METTL18, SLC35H1, RFX1, KMT2C, AP3D1, NEMP2, TRPS1, CDYL, ENTREP1, CCDC78, TTLL1, CTNNBL1, ZNF234, CCNF, SLC26A5, TNC, DENND4B, MYBPC3, ST3GAL3, AMELX, SMARCAL1, THOC5, ZMYM3, PHOSPHO1, SLC35B2, SCD5, NIN, OR10G2, NUP85, PKP1, BAG1, OTOP1, SLC25A39, LARS2, DCHS2, CCDC60, SRRM2, TM7SF2, USH1C, TPRX1, KCP, GAS2L1, TNRC18, APOBEC3B, FCGR2A, AVP, RTTN, ARRB1, INO80D, PLEKHB2, ALPK1, FBXO41, OLFM1, COL1A1, RASSF4, CAPN8, USP7, NBPF15, IL1A, PCDHGA2, NCOR1, AKR1B1, AFF2, CPLANE1, GSPT1, EPB41L4B, ACOXL, CEP250, SMARCA4, SAP30BP, ZNF516, TSPEAR, ITGA6, SIGLEC7, GRM5, MYO18B, ILDR2, IFNA4, CRLF2, SLC28A1, RNF151, ANKRD63, PCGF3, NT5DC4, STK40, LEPROTL1, ZNF773, SLC1A2, LIMK2, LIM2, FOXP2, TCF7L2, PLEK2, OPN4, SLC7A10, GSG1L, FOXI1, FOXD4, OR5L1, ANPEP, ATP5MF-PTCD1, TNN, PACS1, ATAD3B, BNIP3L, SPATA31F1, EMX1, MATN4, VSIG10L, TNRC6A, EVI5L, COL4A3, RTN3, RYR2, WNK2, TBL2, OSMR, NRG2, VWF, WDR88, SNRNP200, AGBL1, PEBP4, FAT1, PCNT, ELN, XAF1, NLRP3, CLPB, CFAP65, ZFP64, AIFM2, SFXN4, ZNF497, SRARP, IL37, RNF44, CAPN1, TMEM44, CCRL2, PTPN9, TSC1, NBPF12, FRAS1, C11orf24, MEGF6, ZNF503, LRP8, MLXIPL, ZNF473, COL6A5, TMEM210, NOX3, ZFP36L2, MAP2K3, ENO3, SSTR5, SLC35G5, ZNF415, ADAMTS7, SLC38A10, FAAH2, MVP, CD163L1, SPAG7, COL7A1, SIGLEC10, ABHD17C, POU2F2, ANTKMT, SPN, GALNT11, FAM186A, ZFHX2, DVL2, ABLIM2, TXNIP, TNPO2, CACNA1A, AGAP3, USP6, CLK3, ROBO4, NHS, SCN2A, ABCA5, CEP72, ACTR3C, MUC5AC, SCN4A, HK3, POM121, ADAMTSL2, MTR, CFAP418, FCGBP, VCL, RCOR1, CDH4, RUMY4, UBR4, GAS2L2, BHLHE22, PDE9A, PEX10, RARRES1, HERC1, ADCY5, UAP1L1, NBPF19, CDK5RAP3, GCSAML, MYO9B, NEDD4, CCSER2, TSFM, KLHL1, SRGAP1, NIPA1, IRX6, ARFGAP2, ZNF830, S100A6, SACK1D, FBF1, CA11, SYDE1, DOT1L, GOLGA6L6, CEP131, ITPKB, BARHL2, ARHGAP6, TBC1D2B, TIMM44, YBX2, B4GALNT1, ZNF281, SSUH2, ZNF264, CDX1, NLRP8, NOC2L, PPM1J, MAGED1, DOP1B, CFAP57, ZNF98, ITGA9, ESR2, DNAH8, DIS3L2, MRPS35, LRRC7, GRIK5, RERGL, ANKDD1A, MGST3, DST, TRIM67, MKRN1, CABIN1, TTLL10, MAP2, B9D1, GPR176, ACSL6, KCNQ3, CSF2RB, KCNC3, HDAC8, SLC25A14, DLEC1, SPATA13, CREB3L4, SLC35G6, HINFP, DOCK6, GCHFR, NKD1, VCP, AHCYL2, TJP3, DMBT1, ZNF774, PDZRN4, RMI2, CELF2, OR2T33, WT1, SNTN, UTP23, NEUROG1, CYP2A6, COL18A1, QDPR, MUC16, HERC6, ARHGEF2, NOS2, CEP89, SAA1, CDH5, TTR, AZI2, ELOVL5, P3H1, RAB26, GAR1, SLC10A1, SLC26A7, SLIT2, SUN2, RNF212B, LRRC14B, KIF6, TK2, ACSBG2, ANKS4B, PLCXD1, RSPO4, KIF2B, ARPC2, NDUFB10, SEMA3G, CAPN14, FOLR2, EPS8L2, CCL24, CHST2, LRATD1, UAP1, CDK12, PKP3, MYH7B, DUXA, TEKT1, NIPAL4, SH2B1, ZNF329, BEST1, LRRC41, DHX58, TPP2, GATAD2A, EIF3M, KIF15, PANK2, GRAMD4, MARCHF8, CYP2F1, VSX2, SPTBN1, MANF, IFNGR1, BRINP2, CLCN7, GJA4, LOX, SLC25A23, MTSS2, ZAN, ZMIZ1, SCGB1D2, MLXIP, GREB1L, PTPN14, RAB3GAP2, MGA, CCDC66, THEM6, MTHFR, CRIM1, RSPRY1, MED12, AR, SAA2-SAA4, HR, LHX9, CPD, NTRK1, SLC4A4, STAB1, PTPN6, FSD1, CCDC187, JPT1, TAOK3, CHST15, GFI1B, RMDN2, COLEC11, BCAS3, ASS1, EMILIN1, FRMD3, ARMC5, SHCBP1, PHKA2, CNTNAP3, HECW2, BEND7, DLEU7, SNX5, ANK1, MYD88, ZDHHC15, IGLL1, PCDH8, PLPPR3, DNAJC21, CDH6, FKBP1C, LEMD3, PAK3, PHOX2B, GINS3, PLGRKT, TSC2, PLXNB2, KNSTRN, ARHGAP44, TMEM143, VEGFA, RREB1, ELK4, DMAC1, DGKQ, GMEB2, RAB3IL1, CPNE5, DHX35, COL27A1, DIP2A, BPGM, SDSL, FERMT1, GIMAP2, FYB1, YBX3, NARS1, CLPSL1, CCR6, MAP1LC3C, ARID1A, KCTD8, FGD5, CNBD2, BICRA, SDC2, PABPC1, MYO5C, ZRSR2, PCDH17, ARID3A, KSR2, CIC, TMEM270, KDM4E, PDGFRA, PRSS23, TDG, RFPL2, RYR3, PCDHB4, ATP2B4, CTSD, STAM2, GRIN2A, OSM, ANKRD17, MTA2, ZNF695, PTPN11, GRIP1, KHDC4, ZBTB39, PKD1, TTN, CRYGD, ADGRA3, KRTAP9-1, MYCBPAP, CD1E, COMT, ATPAF1, MAPK12, TSGA10IP, KAT5, KCNQ5, SPTBN5, FIBCD1, LRRC74A, PDE3A, ABHD8, CYS1, ITIH5, PNCK, BNC2, ICAM2, ZNF717, SAFB2, DDRGK1, EFCAB5, TRAF2, LRRC38, ABCA3, ARMCX4, ARRDC2, ZNF653, BMP6, ATMIN, TELO2, DHDH, TTC5, IGSF9, TCF3, ATG9A, INPP5A, CYP2B6, CAPN15, NR5A2, ARHGEF19, DNM2, PXDNL, USP45, ANXA11, NPAP1, EFCC1, TSC22D1, RAPGEFL1, MTMR3, DMD, DNAH3, USP34, IFFO1, SEPTIN12, RIBC2, AQP5, KRT74, PTPRN, ITGA3, SCN5A, EEFSEC, TTC23, APPL2, DHRS4, ATXN2, MS4A14, NAA25, DRC12, KDM6B, CAPZB, UROC1, EBI3, ADCY2, ACSBG1, ABCC10, WASL, TPPP, SYT13, KRT1, ACE, BCL6, BRD9, EHMT1, USP22, MEIOSIN, ACSS1, BIN2, ZNF384, RUSF1, ZNRF1, JUP, CDH22, SLC31A1, ZNF551, ADAMTS10, ADGRB2, NUDT10, RPS6KA2, USH2A, MYH10, RYR1, KHNYN, TMEM233, CBX7, LRRN2, CCL8, UNC5A, NOL4, NDRG1, ZKSCAN7, INSL5, CYFIP1, TRIM47, EYS, COPRS, INO80, GGTLC1, HYDIN, SYNPO2L, PLEKHG6, AKNA, CENPF, DHX57, NCBP1, ULK1, CDCA3, ADAMTS2, DLG2, MYBPH, SLC26A1, TKT, CD99L2, GOLGA6L22, PTK6, DUS2, FAM184A, RAB40B, GPATCH2L, TRPT1, PLEKHA6, CTR9, SLC39A12, WDR7, ABCC11, SACK1E, FHIP1A, MYOF, GYPC, MPL, RBFOX1, TEKT3, GPR62, ZEB2, DBN1, OR10A5, MRPL2, TUBA1A, SHROOM2, NPAT, TP53BP2, DCLK2, TLL2, PCNX2, MAP7D1, ADARB1, HMGB2, KCNJ10, MAP4K1, POU6F1, RC3H2, PC, PPP2R2C, MMP9, ALOX12B, XYLT2, KIF21B, ETV4, TRNT1, ADAMTS15, STX1A, RAPSN, PRDM15, ALG1, USP43, IFT54, PSG6, SLC25A22, ARHGEF25, CLSTN1, NPTXR, WNK1, SPECC1, SALL1, PTPRH, PSD, ME1, ZFHX3, EVC, PALM3, PXN, TMEM202, RRAGB, NOX5, MAP3K14, SLC6A4, ALYREF, HSD17B12, RPS19, TMEM219, GPC6, STOX1, HDHD3, ALDH1A3, APOBR, UNC45B, WDR27, MED6, SESN2, FBXL2, SIT1, CHCHD5, POGZ, CCDC8, PPIL1, CD109, CHRDL2, VAMP3, SUN5, FAM13C, GRM6, GPT, ECHS1, ZNF512B, GRK5, OR4C6, CSRNP2, TOR4A, TSNARE1, KLK3, ESAM, TMIGD3, SGPP2, KDM3B, LNX1, TAF5L, LRIG2, GRAMD1A, ACSL1, VPS16, OR11H12, NEK9, FRG2C, REEP6, MRAS, DCAKD, SEMA4A, SPIDR, USP31, KCNJ3, ZZEF1, NBPF10, DDX11, NDUFAF5, DLGAP1, CAMSAP3, PWWP2B, CEP120, HEATR4, HS6ST1, TP53, TUBB4B, FOXD4L3, MAPKAPK2, MKLN1, LPO, UNC13A, SPATA31A6, BICDL2, DDX49, RRP7A, ZNF816, IKBKG, MSS51, TMC6, MED24, RFPL4B, EIF2AK3, APC, SPINT2, PRAMEF2, SH2D3C, SGCA, DTX2, SFXN2, ZNF862, LIAT1, KPNB1, LLGL1, ADCY10, VASP, ERN1, STK11, MRC2, CHD9, IVL, CLEC11A, SLX9, ERICH6B, CPS1, ALOX15B, MAPK1, NFAT5, CTSZ, ZNF180, ADSL, NOTCH3, OR10G9, DUSP2, SLA, CACNA1C, DNAH2, PRDM16, MBD6, LTK, KDM4B, SLC12A5, EML6, PFKM, PGBD5, SLC35F3, PTCHD1, NOTUM, NLGN4X, AHNAK, ARFGEF2, GUSB, PANX2, ADPRS, FREM1, CROCC2, RGPD1, CLEC4G, ARRDC1, CFLAR, ACAD9, CD200R1, GRIN3A, ANO2, SLC35E2B, HLA-DQA1, MYMK, ATP12A, ADGRD1, DRC8, ANO7, TBC1D22A, SIGLEC5, SMAD3, P2RX4, PARP12, SLC6A19, ARC, CEP85, CCDC185, GPHB5, NHERF2, SGSM2, KALRN, GJC2, POTEJ, ZNF597, CARD14, NVL, SORBS3, ERBB3, GMFG, TAS1R1, JAG2, VWA3B, SERPINB3, SCYL1, GOLGA6C, SOWAHB, HTT, KCNQ1, RAB17, UROD, BAIAP3, PRCP, PNPLA4, NR4A1, ELOVL7, SPEG, FYCO1, AP3B2, ABCA7, RBMX, SPATA46, STARD3, TBX4, PHF2, WWTR1, EIF4B, CCDC3, ASMT, FPR1, GSTK1, COL6A3, ARPIN-AP3S2, LINGO1, SNX11, GUCY1A1, JSRP1, HELZ, SNX19, ZNF76, ANXA6, GPRC5B, CFAP299, IFIT2, LBP, IPO13, NBPF26, MS4A10, SEMA4C, MAP4K4, ZNF606, LIG3, FANCC, HSP90AB1, SGF29, DNAH9, PIAS3, NPIPA8, DDO, POLE, MPRIP, LTBP2, VPS13C, ADGRG4, BLTP2, GPR139, CDH24, PAPLN, OR8B3, SDR42E2, UTS2R, DTNB, ARAF, PTGIR, SHROOM1, IL17F, FUZ, AOC3, IZUMO2, FKBP2, RBM17, SIGLEC8, CCDC32, DOCK3, ATP8B3, IFITM1, ADAM12, USP36, PLXNA4, XPC, DAP3, CNGA4, SHANK1, LTBR, RTN1, CC2D1B, ZNF737, AIG1, APC2, GSK3A, SLC6A17, EMILIN2, DNAJC14, SETD6, SLC1A5, OR2M2, ANKRD52, TBC1D10C, TVP23C, FBN3, ST3GAL4, AVPR2, SHISA2, EMX2, PRR5L, BCAM, IBA57, SLC38A3, AIFM3, MROH5, SUPT5H, TEDC1, ZC3H4, BACE1, PSME2, ARID4B, COPG2, KRT6B, KIAA0319, EDN3, DBNDD1, PEG10, GHR, TRIP4, PCDHB8, ARPC4, DMRT2, BMP4, NYAP2, MAST3, HUWE1, MYH14, DNAAF19, METTL2A, STMN1, RAP1GAP, LAMA1, ITGAE, PTEN, LMO7, EIF4G3, OR6B1, VEZF1, LRRC43, PPP2R1A, CDKN2A, AMBRA1, CLIP2, MLANA, INSR, KDR, TMEM220, HEXD, FANCD2, CCNQ, SIGLEC1, RIPPLY3, SLC25A1, PROX1, SVIL, KCND2, ENPP1, WWOX, PGAP6, BRME1, PREP, BIRC5, HRH3, XK, VEZT, EML3, EXOC3L1, NAV1, COL1A2, PRELID3A, CDH1, GRK2, ACAN, ALDH18A1, SPECC1L, TRPM3, STKLD1, TENM2, GSX2, OAZ1, PPP6R2, POLR1A, ZNF574, MYO1F, MMP21, CD8B, SMYD3, AGAP1, PUM1, UNC80, CDRT15L2, ZMYND15, ALPP, ZBTB44, NCOR2, TLN2, PZP, ATN1, FCGR2C, GGA1, FBXO31, TTBK1, TMEM176A, PTK7, FSTL4, MICOS13, ESRP2, ADD2, OR51S1, ARL5C, USP50, SKOR1, SEC16A, UBA3, FLCN, ABCC3, CUL9, SPON2, GLDC, FAAH, CASC3, WFIKKN2, MYBBP1A, WDR45B, ARID1B, CHRD, DMKN, ABI3, MST1, ADGRA2, MUC12, KAT2A, GGT1, SCN10A, CEACAM20, ABCA1, LRP1, ATP2A1, ARHGEF16, KATNAL1, NUTM1, AKAP4, PCSK7, RRM2B, CTSS, RAB25, LIMK1, TNFRSF1B, RHPN2, OBP2A, FNDC3A, FMO4, ZBTB4, SLCO2A1, RNF175, COL15A1, PFN2, CPSF2, ZNF354A, RNF213, TMEM63B, TOP2B, GPRIN1, USP17L17, TPCN2, ZNF711, CHFR, ALS2CL, PSMB4, MYO7A, BRCA1, OXCT2, PRODH2, DISP2, TCP10L, ABCC8, AP2A1, EPB42, PLCG1, LMBR1, B4GALNT3, TEKT4, FBN2, LRP2, ZC3H14, LARP1, NID1, LMBR1L, PRKCSH, TMTC4, TACR3, IGFBP6, C9, SPHKAP, KCNH7, CDHR1, DCTN2, OR2A7, TNS1, SLC1A7, CASZ1, ZNF595, PCNX3, SALL2, USP24, TRPM6, ADAMTSL1, COQ8A, CCSER1, TYW1, PLS1, EPG5, CADPS, FLYWCH1, CIB1, ARHGAP39, AGAP5, ZNF367, ASB5, CHRNB1
